Paper: PMC11063905 (part 1 of 15)
Gene lists read by software from the paper's tables and supplementary files (Rummagene). Names were converted to human gene symbols, whatever the organism studied; row order is not kept.

Column: main.nxml-Table_1-Target
Genes (15): ADCY2, ESR1, CALM1, STAT3, CCND1, CREB1, EGFR, ALB, EP300, FOS, IL6, CCR5, JUN, APP, CTNNB1

Column: main.nxml-Table_2-BL1_Subtype
Genes (7): ESR1, EP300, STAT3, CTNNB1, JUN, PTGS2, JAK2

Column: mmc2.xlsx-Table_S1-Basal
Genes (1911): PPP2R1A, OSGIN2, IFNG, BRCA2, GSTM3, ACTL6B, FGF5, NR2C2, LAMA1, HSPA8, TAF1, CXCL11, MFAP2, SEMG2, DLX5, SERPINB13, LCN2, STK38, CBX1, LGR5, NUP37, AP4B1, HTR1A, SMN1, CASP10, GNG12, NPM1, MMP3, HNRNPL, KIF15, ADCK1, RGS14, DDX56, NCAPG, BMP2, CXCR3, KRT1, TNFRSF13C, CTSS, GRAP2, RGS18, GHSR, MYD88, IL12RB2, TRIM69, MYCN, PCNA, IMMT, CLK1, SLC4A1AP, DCTN1, GAST, YWHAH, LTBP1, COL5A2, SIK1, NOL4, GATA3, ARNT, DDX4, MAP3K13, HSPA4, JUND, QPRT, HRH3, IL1B, IDH2, CALM3, GSR, DAXX, ASCC1, GRK5, CENPP, IL12B, OXER1, ENO1, RBL1, CNDP1, PAX5, NT5E, COL4A2, GATA1, NKIRAS2, RBL2, ARIH2, CDH1, RPS10, ACAN, PSMA3, CREBBP, DLG1, NKX2-5, TXK, POMC, ANAPC11, PDCD5, DNMT3A, PRKCH, ACVR1, CXCR6, BMP4, IL2, CEBPE, RFC3, SRD5A1, FRK, HDGF, BMP7, TRIP13, PRDM1, AGTR2, CBX3, NEK8, PRKAB1, GABRA5, CCL7, BRIP1, CAMK1D, MTNR1B, CKAP2, POLB, GSTA5, RXFP4, ZNF425, POU1F1, CXCL16, PLAUR, RGS4, COMP, KPNA2, TYRP1, PTGS2, EPHA7, CXADR, ANAPC7, FBXW5, MEP1A, COL4A3, SERPINB2, DPYSL3, MAGEA6, COL8A2, CEP164, P2RY2, PCSK2, PPP1CB, RAB3A, PSMD2, CD80, TOP1, PSMC1, EZH2, RGS20, SOX2, CTSB, GINS4, WT1, NMU, KIF14, PPP5C, SLC16A3, IFNA17, NOG, CYP2D6, XRCC1, NME4, PAX1, ETV4, PNP, IDE, GNRHR, FGF7, PMF1, E2F1, KCNJ4, KLF1, YWHAZ, SRP9, PLA2G4A, NUP85, CD5, PLAC8, UBE2A, RHO, ITGAV, NUDT18, WIF1, APOBEC1, AURKA, CD44, EIF4G1, KRTAP19-5, TACR2, HLA-DRA, F2, KIF2B, CKAP2L, CMPK2, PIK3CG, ODAM, OR6A2, ONECUT3, IFNL1, CALML5, RRM2, C18orf54, CD3D, HCRT, BEND6, IGF1R, ARF6, PACSIN1, CAMKK1, CDC42, CDK4, PDX1, OPRL1, GPC2, SIX5, NCAPG2, TBXA2R, SRF, CEP72, LIG1, POLR2D, FAM76B, OR2B6, NSUN2, CYBA, AIM2, ABL2, TJP1, ASF1B, DSN1, SCYL2, SUZ12, AMD1, CPAP, SMAD1, NMRAL1, NUP155, CDH24, KAT2A, NME1, OR7D4, DDAH2, YWHAG, MX1, SNRPE, NR0B1, TLX3, ANKS1A, NOTCH3, NBN, GTF2B, HIRIP3, BAZ2A, HOXA11, CLDN6, LUM, CSF2RB, CTNNB1, ETF1, RPA3, OTUD7B, CCND1, TF, GRK1, TNR, PSMD11, CIAO1, STK36, RAC3, NR2E1, CSTA, CCNE1, ARPC5, NAP1L1, HDAC1, PIM3, ZNF41, TRIM5, UGT2B10, RAD21, ASCC3, MGST3, RACGAP1, UCHL5, VAX1, ITGB8, LIPG, OAS3, MTHFS, ZBTB43, RPS6KA1, LEF1, CSNK1E, DDR1, EHMT1, CALU, SMAD3, NR5A1, VAMP3, ADRA1D, PKNOX1, CENPL, NPSR1, GNG8, SRXN1, DPPA4, KRT5, UGT2A1, PAX2, BMPR1B, BFSP1, FCGR3B, NPR2, UHRF1, GSTA2, PDE6A, ONECUT2, PLA2G12B, DNAJA1, REN, CCL17, CNGB1, CDC7, TACR3, IRF7, GATA5, P2RY4, LAT, PSMB6, UGT1A9, RANGAP1, IAPP, VDR, ASGR1, HNF4A, KDM3B, WAS, CTLA4, RGS10, MDFI, KLHL23, KHDRBS2, CCNE2, METTL6, RSAD1, SNAI1, UBC, HMMR, TTK, IFIH1, FOXG1, DDC, IGSF21, MAGEB6, INSM1, HSD3B1, KIF23, PPP2R5D, NR1H4, CD74, MESP2, IL21, MLX, S100A7, UBE2S, CENPU, DLX2, POSTN, ALOX5, SST, NEDD9, RPS6KA4, GPR18, UBE2E1, BLK, FEN1, PLCB1, IVL, SH2D4A, NEK2, NOL7, CRCT1, DUSP21, OLIG3, NGF, GRIN2C, OR10AG1, TCF12, POLR3A, NKX2-2, CD28, ARAF, OPRD1, PAK1, NFKB2, ACTB, ETV7, CDK5, PIK3R3, RPS6KA5, EIF2AK2, MAGEA9, TIMM8A, CYB5R2, CDK9, DDIT3, NDC80, HNRNPA2B1, MAST1, PTDSS1, MAG, SOSTDC1, ACVR1B, NCF1, ORM1, FZD5, GPR65, HOXC12, CYP11B2, COL13A1, NFIC, RAMP1, MCM6, GP1BA, RFX4, POLM, PRDM9, MAP2K3, CD79A, PSMC3, CEP152, ADORA1, AQP5, ADCY8, ERCC2, SERPINE1, EIF4E2, RPRM, ING4, CCR2, TTR, LOXL4, PAGE4, OLIG1, KIR2DL4, PRR11, CES2, CASP3, FCGR3A, TNFRSF13B, CCNT2, TGFBR1, COL6A2, MSH4, MSH2, ZNF250, MLF2, TRIM28, ODC1, YWHAQ, OR52M1, GABBR2, KHDRBS1, SNW1, CCL4, C1QBP, FAF1, GNAT1, KCNJ9, CCL20, ZNF408, ELF1, TNIK, PRKCZ, PRMT3, EFNA2, NOTUM, ADRM1, SEL1L3, NOL11, EDNRA, DKK1, CTNNA1, GNG13, POU3F4, CATSPERG, IFITM1, ELAVL4, PTH, RPA2, CYP11B1, VCAN, PTAFR, FGF23, LTB4R, CCNA2, CDK6, STAT5A, GABRB1, SLC18A3, TBX20, TFRC, APCS, C1orf94, HDAC2, POU4F1, CKS1B, SIX3, PDPK1, GINS1, ID1, NCAN, MYBL1, TLR8, S100A2, PCNT, DRAP1, STK40, SMC2, CP, CDCA2, TUBA3C, SCT, SMAD4, COL4A1, COL5A1, IL17A, GSTP1, PTK2, KLHL13, PAX3, CCND3, MAGEB3, PTP4A2, CDC25A, TICRR, KIF4A, TOM1L1, MCHR1, MCM4, UBE3A, INCENP, PDHA2, F2RL2, SI, NCAM1, NCOA2, MAP2K7, PQBP1, E2F2, XPO5, CXCL9, TMEM123, FGA, MATK, CHD1L, ROS1, IFI6, FBN2, LMO4, TIMP1, TAC3, SKP2, FGG, INS, CCL5, MRPL4, AMY1A, KRT20, PSMB4, ELF3, PTPN1, PAFAH1B3, RPA4, GZMB, GRK6, PLCG1, LTF, VCAM1, ITPKA, ACLY, GLP1R, DSCC1, FOXP4, SEC61G, POU5F1, FANCG, ITGB7, ZBTB9, IQGAP3, SLC26A9, KRT85, DBF4, SETD5, PRP4K, FANCL, GPX6, NRBF2, GJA3, CD40LG, DCC, GINS2, YTHDF2, RNASEH2A, SYCP1, MOS, OR52E2, MAD2L2, MAPK8, U2AF2, GABRG3, PRKCE, DTL, SHCBP1, NANOG, F13A1, EIF4G2, OR10AD1, TYRO3, AGMAT, AVPR1B, CDC6, RPN2, HCLS1, PTK2B, L1CAM, EVX1, FCGR1A, UBE3D, SNRNP40, CENPN, CSK, SFN, HTR3A, OPA1, ANLN, PAFAH1B1, GOLGA5, RAB3IP, FCGR2B, S100A11, ZIC4, PTGER1, ADAMTS10, HNF1A, ATF3, WDR76, CENPE, CIITA, PRMT6, EFNA5, KCNK9, SETDB1, HOXC11, SIN3A, E2F3, SLC1A6, MTHFD1L, GAD2, FUT4, MRPL40, PRKAA1, KDM5B, ADCY7, CYP2B6, CXCR5, ZNF428, GNAQ, FGFR4, HSF1, KIF1A, SERTAD1, CCL1, UHMK1, PTN, PGLYRP4, CEP250, NFKB1, CXCL13, TESK2, DVL3, CDK1, PRKCA, NRBP1, RBPMS, LRPPRC, UCN3, RPS6KA3, KLHL22, RET, KRT15, MAD2L1, SOX14, F2R, HSFY1, LYN, CXCR4, PRKCB, SEMA5B, GUK1, CDCA3, PABPC1L2A, PRMT8, RPP25, FCER2, NPY4R, DEPDC1B, MAPK7, S100A8, IRAK1, PARP9, MAX, CETN2, COL2A1, PLSCR3, TRIM37, IDH3B, FYN, WNT7A, SMC1B, CYP2C8, DTX2, RFC5, CTBP2, ADCK2, TUBA4A, SAE1, TRAF6, CTCFL, PLA2G2A, MCF2, DDOST, PSMD4, AFG3L2, SAC3D1, TNNI3K, HIPK4, MAP4K2, KIF20A, SDS, KISS1R, WNT1, PTEN, MMP2, GMPR, PLK2, ID2, IL2RB, PHACTR3, STK4, GNAI2, ARMC6, DYNC1I1, S100A9, MBD3L1, LHX3, SPI1, DNA2, UNG, MMP9, SMARCB1, CXCL5, FN1, NUF2, DEFB4A, LRP6, AURKC, KCNK1, FBXL18, SLC2A2, SIRT6, PTCH2, TBL3, FOXA2, MAPK9, ZBP1, SPEG, CCKBR, TNC, ACAP3, CIRBP, ZBTB32, SYN1, NR2F6, CHEK2, PTTG1, MVP, EXOSC5, MTA1, OR2B2, FCGR2A, ITGAL, CARD11, KCNG2, AK2, FGF9, HCK, EFNB3, CDK7, OLIG2, NTSR2, PSMA7, CDK5R2, UBE2T, RIGI, TFAP2A, NEFM, GAPDHS, GABRA1, FOSL1, TEX15, GNA15, DAPK1, MLNR, ISG15, FGFR3, ATAD2, FPR2, PDCD11, KRTAP3-2, LDB1, HTR1E, FOXH1, CD8B, EXT2, PSMD5, QRFP, VAV1, XRCC4, ZBTB7A, E2F7, OR1N1, TOP2A, SMS, SUMO4, DNER, ORC3, WNT3A, IL1A, CDC25B, PLD2, F5, EEF1G, CBX5, MCRS1, EIF2S1, FANCA, FABP1, AURKB, MLN, HNRNPC, DDX60, TNK2, TEAD4, APLP1, LAPTM4A, ZYX, FOXJ1, PCDHA4, SALL4, SSX2IP, ATM, USF2, SOCS3, CCR6, NOD2, NINL, PXN, KPNA1, QRFPR, CLEC4C, MATN1, ME1, CD2, GABRG2, MC3R, TRAF4, KRTAP4-12, FANCI, FASTK, TGFB2, BCL2A1, SPP1, DVL2, UBASH3B, DONSON, GTF2H1, RBM17, DLG4, OR5H2, SLC6A3, IL9, SNRPA, SLC3A2, ACHE, HAPLN1, CLSPN, RELT, HLA-A, MRPL28, TERF2IP, SOX10, ECT2, MAPK1, PSMD3, KAT5, TG, IFNA16, CKAP5, PLA2G2F, PSMD1, CEBPB, FSD1, TNFRSF1A, HSF2BP, ULK3, CEP135, DHRS13, PRKAR2A, PSMA4, PHGDH, GRB2, HTR2C, SEMG1, C3AR1, NOC2L, NUP107, LIN7B, NKX2-1, BMX, MAP2K6, TEAD3, FUS, ATOH1, MAPK3, MYL12A, HAUS8, LCN1, PRKX, SPARC, ALAS1, NUAK1, PIK3CB, TRAT1, KCNJ6, CLIP1, MAPRE1, OLFM3, BTK, TLX1, CDC34, PIK3CD, DAZL, NCAPH, TXN, GIT1, TYK2, PFKM, SGK2, S1PR1, OGDHL, RUVBL1, FANCB, IL4I1, CASP14, TTF2, SMC3, GSK3A, FOXD3, CEP70, RECQL, IGF2BP3, HNRNPUL1, IFIT3, UGT2B7, GLDC, RPS20, MCM3, MTHFD2, NKX2-3, CDCA7, RAD51AP1, CAMK2D, ARRB2, GNG3, OR2T10, GADD45A, PHKG1, CDK5RAP2, GPRC6A, PRM1, SYT5, COL12A1, ACTN1, IL12A, TRIM46, ZNF426, MRPL36, ANAPC16, HJURP, UBB, COL9A1, CYP3A7, SHH, BTRC, SLC16A1, CALM2, FGB, PSAT1, GNB2, DDX18, OR1D2, CDKL5, COL18A1, EIF4A2, STAT3, EEF2K, NPBWR2, MUC4, PENK, NEDD1, PUSL1, TP73, POU3F3, JAK2, STK16, DCLK2, FURIN, NPPA, LSM14B, UPK3A, CPN1, TRIB3, MAGEB1, SERPINC1, MC2R, S100A1, RBBP4, PRKAR1A, CTNND1, MIS12, OR51I2, ACVR2B, SSX2, IRS4, RELA, CTSD, RAD23B, UGT1A8, RMI1, TP53BP1, IL5RA, NEFL, HMGN3, SHMT2, KCNQ2, DMRTB1, HAND1, CSH2, LYZ, IFNB1, EFNA3, CASP5, ANXA2, DSG1, ISL1, DRD5, CKS2, ETS1, MYC, SIX2, PNOC, DYRK4, AGT, NSL1, CALM1, XCL2, GDF9, FSHB, SPHK1, CCDC85B, OSM, SET, RAE1, CDCA8, MAGEA1, LMNB1, CCL19, PRSS2, SIAH2, ANXA5, GALR3, RGS7, CKMT1B, FASLG, MSN, MYLK2, POGK, GYG1, DES, TCP1, CSNK1G1, PAX7, FANCD2, UBE2U, BRD2, TACC3, LATS1, EIF4EBP1, USP18, PIK3CA, E2F6, ASPSCR1, TNF, DLGAP1, OPRK1, TH, CSNK1D, REST, YWHAE, ST3GAL3, CSNK2B, CDC16, PSMD14, IL3, BGN, KISS1, ENTPD8, CCNB2, FES, DMRTA2, PTPN6, HNF1B, CDC25C, RFC4, MCM2, HMGA2, CDKN2A, BOLL, MAF1, CCR1, PRDX1, NDUFA7, RAB6A, ERBB2, KCNQ3, SF3B1, GPR19, KNG1, FXR2, PSMD13, GPRIN2, SPRR2D, CHAF1B, CHN1, PHF19, CDK10, STAT1, NEK3, HMGN1, SF1, COL24A1, GALR2, NPFFR1, PINK1, NTRK3, ALPI, SDC2, SPO11, TBX21, KIF2C, EXOSC3, TCF3, RGS1, ALK, LBP, PRKDC, SNX20, PNPLA3, HES4, NPY1R, COL1A1, HTR2A, ANKRD1, EOMES, VTA1, PDC, HMGA1, TRIM48, SNRPB, IDO1, CDK5R1, RANBP9, SF3B4, MUTYH, APOH, PHLDA2, TUBB3, GRAP, IRF9, HMG20B, SIM2, CCL25, OCLN, PRB3, CDC45, PSMF1, BCKDK, SELL, WTAP, CXXC1, PSMB3, PSTPIP1, STIP1, PIK3R2, NDUFB10, PRKCG, CHEK1, KIF11, PI3, GNB4, VRK3, CALCB, ZNF280B, VTN, REL, RBM4, MOG, NUCLEOLIN, PSMA5, PRDM13, S100B, HTR1D, KLHL21, COL20A1, ERCC6L, HSP90AA1, KRT17, DRD2, CD83, OIP5, CCL13, PRKACA, PLK4, IL2RA, CRYBA2, NOTCH1, MAGEA12, CLIC1, ZCCHC10, ACTG1, MYLIP, FGF3, CGA, RAC2, UNC93A, TBP, INS-IGF2, LCP2, PGP, MEF2A, SNTA1, HSP90AB1, IL21R, CA9, CD40, KRT33A, ZAP70, SDC1, COL1A2, SERPINH1, RHOXF2, PNKD, AKAP9, CYP3A43, JUNB, CEP76, CCL22, MAGEA11, TRIM15, WDR18, KCNV1, UBE2V2, ICAM1, UBD, ADCY2, CCL21, KCNG1, STUB1, STK10, INA, OR2V2, SLPI, FGR, NCOR2, NUP160, RPS6KA2, PTPRC, MRPL2, COL4A4, NT5M, HTR6, PLEK2, PLCG2, TRAF2, RCC2, PORCN, HTT, PNPT1, TK1, HELLS, SIX6, LNX1, UBE2C, PBK, TOP3B, DYNLL1, PRKCQ, ZWILCH, HSPE1, GNAI3, UBE2L6, VHL, CHST15, MCHR2, MARK2, KHDRBS3, PRM2, CD79B, MMP13, MAPKAPK5, SPDL1, NDUFB9, DIAPH3, NUP210, WNT6, CD86, LAS1L, IFIT1, DPYSL4, NEK6, FGF21, GATA4, UGT1A4, OR8A1, GNAS, TBR1, CSPG5, PSMC2, TAOK1, SP1, UTS2, ESPL1, PAX6, NFYB, DAPP1, KRT6A, MMP10, FBLN2, TIMELESS, VCP, CCNB1, PPP1R2, BRSK1, RELB, RAD51, ECE2, GSTA1, SERPINB3, YEATS4, HDAC9, PIM2, FANCC, NEK7, IGF2, PPARA, SYK, ZNF655, POLA2, DMP1, NUP43, UBA52, RPL11, ZSCAN20, SUMO1, HAP1, PRKACB, CUL1, CCR4, APP, HLCS, ROBO1, CAMKK2, CCL3, RIOK1, FGF19, ITK, MND1, ING1, GRIN2D, VIL1, GNG4, PRKAG1, SERBP1, PSMB2, CTTN, MED28, CDCA5, CCL11, MCM5, RETN, ARTN, CENPM, CSH1, CDK3, ZBTB33, KIFC1, IRF4, LBR, NOS2, KCNA10, NIF3L1, P2RY6, COL23A1, MYBL2, TLE3, HDLBP, ATF6, DTYMK, BRCA1, PSMD7, ARHGAP11A, HUWE1, MKI67, CA1, OR1J2, SPATC1, BUB3, GATA2, POLR2J, FOXP3, EXOSC6, WNK1, KPTN, NRTN, CYP3A4, OAS1, THBS1, TUBA1A, EGFR, MBD3L2, HOXB9, CDC5L, COL28A1, EP300, ZWINT, OR2W3, PCOLCE, COL9A2, SLA2, MAGEA3, TRIM16, PGK2, SSX3, HIPK2, CDT1, NPFFR2, NRAS, ZNF280A, TAGLN2, CITED2, BUB1, FASTKD4, EXO1, RUVBL2, POLD1, CD8A, MAS1, DEPDC1, IL27RA, ORC6, CDCA4, RAC1, CCR5, JUN, BRCC3, CLK4, GNRH1, PTPRZ1, SOS1, BDNF, PLA2G1B, PCSK1, MELK, KIFAP3, NUDT3, NEUROD4, CDK2, GRM5, FGF4, OR56A1, SH3GLB2, SMC4, AKT3, CD22, TPM3, RNF2, TGFA, F12, CRKL, GNGT1, YY1, MC5R, OTX2, HTR1B, SP7, WNT16, OTX1, SRPK1, RCC1, GNRH2, E2F8, PMS1, E2F4, TLE1, UBQLN4, PSMC5, CXCL3, ASH2L, PDCD1, FZD9, SOX30, SPC24, CABLES1, USP17L2, SUV39H1, OAS2, UGT2A3, ALOX12B, SYCE2, MMP7, RAN, P4HB, FST, EPHB3, RSAD2, COMT, PSMD8, CDK2AP1, HAUS6, IL18, DPYSL5, NFYA, COL11A1, NTSR1, SNX7, PTH2R, BORA, USP13, PRKCI, XCR1, CDC20, CTSK, MAPKAPK2, DLGAP5, DNMT3B, EDN1, GSTA3, CENPQ, KREMEN2, SLC6A5, AHSG, CHST7, S100P, PRAME, NCS1, TOMM40L, SECTM1, SSX4, WEE1, FEV, FPR3, APOA5, GNAT2, EIF4H, PAK6, CRIP2, EWSR1, GOT1, GPC5, FAS, HOXB13, CDH2, TGFBI, FPR1, ELAVL2, LAMTOR5, CLEC4M, NPY5R, PLG, VIM, CTSE, CCNA1, MRPL12, NR4A3, OXT, TPX2, BARD1, CHRNA5, TCF4, P2RY14, PTK6, GCG, CHRM1, TUBB, PKN1, ISG20, LHX2, LCK, HSFX1, FOXO3, NANOS1, MAPK10, NPW, HTR5A, DYRK1B, MAP3K3, PYGB, MMP8, GMNN, CRH, TBX19, PPP1CC, NMS, HOXC6, DHX9, MBP, PDGFRA, PTP4A3, SND1, ITGA11, ADH6, PLOD3, HSPA5, GHRL, COL17A1, PSMB10, SOX3, FABP6, HES1, KIF18A, SOX8, TRRAP, ELN, TLR2, UGT1A5, MTNR1A, PRMT2, CATSPER1, PLB1, COL11A2, COL27A1, NKX3-2, PMCH, TRHR, SOX9, PKLR, ATP2A2, CTCF, PHIP, PSPH, NPY, GRIN2A, HOMER3, PTPN7, SKA2, MBL2, CTDP1, TEX11, RBPJL, PTTG1IP, CXCL10, LILRB1, RPS6KB1, CCR3, SPHK2, PRSS1, CD38, SOCS1, PRL, BLM, DEFB1, POU2F2, EGF, HNRNPAB, F11, STK31, NUSAP1, EDN2, RUNX2, SAP25, PAK4, ICAM3, PSMA8, GALNT12, CENPK, FOXA1, RNF216, HERC5, SERPINB4, GPR55, PSMD10, SELE, PIAS4, BARX1, LINGO1, CHRM2, SYNCRIP, CCR7, MS4A1, NPHS1, CALCA, COL10A1, RAF1, PRC1, HLA-DQB2, DCN, PRG2, FSHR, MAP2K2, NRBP2, BCAN, RTN4R, DPPA2, PAH, KRT31, DRD4, PDYN, IRF5, PDE4DIP, ZNF576, SUPT5H, CLASP1, EPHA8, CAMP, PPIE, CNGA2, DYRK2, MAGED1, DCK, MYLK, NPB, ORC1, CSF2, SPIB, KCNQ5, RASSF1, PLAU, ITM2B, HMGB1, ANAPC1, SKA3, MDK, ILF3, CLOCK, REG3A, EN1, BIRC5, SCYL3, CCK, YES1, NDE1, WDHD1, POU3F2, USF1, PDCD6, GBX2, GZMA, MAP3K11, LTA, CHKA, ZNF622, CAPN1, NMUR2, CCR8, SF3A3, STAU1, IL23R, NDEL1, TERF2, ITGA2B, TGM2, SUMO2, CNTN2, CXCL8, CCKAR, COL3A1, PLCB3, SOD1, SDCBP2, UGT1A10, NT5C3A, CYP2C18, KCNH2, LRP8, NUP214, LGALS13, IGF2BP1, NUDC, SKA1, ZNF385A, PPP4C, OPRM1, GPSM3, KPNB1, ZNF263, MAGEA4, IFI44L, POP7, CASP1, TP53RK, CHRDL2, CDX2, MAPK8IP2, IKBKG, ARF1, PACSIN3, PDGFRL, AKT1, RAD54B, AGRP, PSMB5, TUBGCP3, HAUS1, P2RY13, CEP55, CENPH, FGFR2, TRIM67, PDK2, ENO2, EYA1, LIN9, DSP, CR2, C3, CLDN14, IL12RB1, PPP1R13L, HSD17B6, PRKAA2, XRCC6, PRKACG, GTF2F1, SPOP, TNFRSF9, CD72, NT5C1B, PITX1, UGT1A1, SMARCA4, TYMS, EFNA1, IDH3G, TP53, BEX2, RB1, CRP, MCM10, SBK1, TYMP, DMC1, MC4R, CHAT, ZMAT2, SMARCC1, GSK3B, FBN3, CMTM2, TAS2R13, TNFRSF18, FBXO43, SOX1, CASP2, UBE2I, AP2M1, APOA1, PSMB9, AAK1, MAFK, UQCRB, EDEM2, OASL, ORC5, CSNK1G2, GNGT2, CBX2, OR52D1, RRP1B, DRD3, CD27, PRMT5, APOC3, MOAP1, RXFP3, IFNA2, SMAD2

Column: mmc2.xlsx-Table_S1-Her2
Genes (1496): CCL19, UGT2B4, TTK, POLR2A, NUDT8, GRM5, EEF2K, CALM1, TOP2A, RFC3, TBP, GABRA1, GABRB3, FPR2, LRP8, RPS10, CRCT1, GNAI3, OR6T1, SFN, GINS2, ACE2, KIF2C, IFNAR1, MARK2, FGF21, RAD23B, NUF2, PTK6, C8A, HS3ST2, LATS1, KISS1, PSMD12, HOXC12, TRIM37, IRF4, SNAP25, CAMK2B, RCOR3, NEK6, PTK2, KIF20A, OR52E4, S100A9, CMPK1, DBF4, HCRT, ONECUT2, BIRC5, RPS6KB1, IVL, VIL1, MAP2K3, ENTPD8, SMAD7, HTR3E, ZWINT, PRSS2, BCAR1, PSMA7, ELAVL4, UBR5, IMMT, CYP3A7, TFAP2A, TNFRSF18, PTPN6, GSTM4, OPRM1, ZNF655, NPW, PSMB6, UBE2T, SUPT6H, ESRRG, FLNA, TXN, UGT2B7, PIK3CD, CLSPN, ANKS1A, RFC5, EPOR, UGT1A1, NGB, MED1, MAX, ITGB5, TNIK, MAGEA4, TPX2, SET, TYMS, MMP2, ZNF274, KLHL5, UGT2A3, RAC3, CTNNA1, UGT1A10, PSMB3, MAGEA11, CYP2C9, GTF2F1, TAS1R3, NME1, ALDH1A3, GNAT3, YWHAE, RBL2, LPA, CDC25C, LDHC, CXCR4, CHRD, PTPN12, SP7, UHRF1, UGT1A8, SCYL2, CHGB, ZBBX, ORM1, UGT2B15, SUMO4, PLG, CDCA2, VHL, GNA15, FGF5, IFT140, UGT1A5, VIM, RXRG, ADORA1, PRKAA2, RET, EPO, ARFGAP1, GADD45G, CEACAM5, KRTAP19-5, POU5F1, MELK, ISL2, IKBKG, KCNJ1, CDH24, PRM2, SYT5, FEV, LIG1, ASCC1, DKK2, DRD4, PPP1R13L, DLGAP5, EIF4A2, PTPRC, UBE2S, IRS4, RIGI, CCNO, SPO11, FANCL, IFIH1, EPHA3, DKK1, STK40, PDGFRB, COL4A2, PIAS1, CDCA5, IFI6, GNG3, MYCN, APOH, PRKCQ, CES2, RAC2, FPR3, VTN, PCNA, MUC1, TSSK6, CAMK2D, BRF2, OIP5, BMP1, KCNG1, HTR3A, CYP2C18, DYRK2, HGD, ITGA2B, CENPN, RHO, DTYMK, CALM3, SMAD2, PSMA4, GSTP1, HMOX2, CENPP, CAPN2, PSMB10, METTL6, HMG20B, TNFRSF1A, TH, DPYSL5, CCL11, YWHAQ, CCNB1, IFNB1, GNB2, LRP1, PAX7, PQBP1, PXN, KHDRBS1, SLC6A3, CYP2E1, MAP2K7, PRMT1, PPP4C, ELF3, CDK6, PDK2, NR0B2, CTCF, MKI67, SOSTDC1, CTBP1, PRKACG, PKLR, PSMB2, JAK2, ADH6, TNF, TRIM28, MAPK8IP2, BLK, COL10A1, PRKG1, OR5T2, PSMC4, HTT, SCG3, PAK4, IL18, MS4A1, FGFR3, HTR1B, PDGFRA, TCF3, PLCG2, INCENP, PTP4A3, BCAN, ANAPC11, SH2D4A, SMARCA2, XBP1, NEU4, CCR8, CA9, SS18L1, COL16A1, F2R, CPE, KIF2B, UGT2B10, FASTK, UQCRB, ANAPC7, SUV39H1, P2RY2, GZMA, EIF2S1, EPHA7, BLNK, CAMP, POU2F2, PRMT5, DGKZ, PNP, DEK, CD14, MUC4, IL2RB, CANX, POLD1, KHDRBS2, ME1, CHRNA5, COL6A2, COL18A1, CMPK2, TRIM46, CTSD, CSNK1G2, PSMD3, LHX9, PRDM9, FGFR4, FASN, PPP1R12C, MAPKAPK5, ATM, CHRM2, GNAI2, VTA1, LASP1, G6PC1, APCS, VCAM1, MST1R, FYN, STIP1, GOT2, PLK4, EZH2, CTSB, RAB3A, ITGA2, JUNB, TAS2R13, NKIRAS2, DPPA2, PCOLCE, CSH1, CDC6, MLN, LHX2, GHR, WNT2, EWSR1, VAV3, CDK10, OR5I1, KPNA2, STAG3, MYBL2, LCK, PGC, SCT, SMARCA5, MDC1, WT1, FASLG, GNB4, RAD51, HMMR, AMBP, LYN, IFITM1, DUSP21, CDT1, MAGEB1, HYI, SOX2, IFNA6, EPS8L3, OR7D4, ULK3, KREMEN2, MAGEA1, DTL, GBX2, CCR7, PAX6, DAPK2, DEFB4A, ZSCAN18, USF1, RELA, BGN, LBP, FBXW5, CCR5, SP1, DYNLL1, MBL2, TGFBI, STK4, CUL1, DRAP1, TUBA3C, TLX1, COL11A1, CKMT1B, GNG4, CHRNA4, TRIB3, APOA5, PAFAH1B3, C1QA, CXCL10, RAN, OXER1, ACAN, TOPORS, IL23R, MAP3K7, AGRP, DDC, XRCC4, E2F8, OTP, ATRIP, MMP10, F12, IAPP, ADAMTS4, CENPM, CD8B, IGSF21, APOBEC1, PGK2, IL12RB1, LIG3, COL11A2, NFKBIA, CDCA3, PRKAA1, PHACTR3, EIF4G1, CYP4A11, CYP19A1, TYMP, CTLA4, PPP1CC, CEL, CARD11, MAGEA12, CTSG, IFIT1, STK36, BMPR1B, FLT3, GSR, P2RY6, LIN7B, POU4F2, CD44, HSPA5, AP2B1, KIF15, COL3A1, BARD1, REG3A, SUN5, ITGA3, E2F7, IFNA16, PRP4K, UCHL5, ALB, CCNE2, KIF11, CASP8, GAD1, CACNA1B, S100P, CXCL11, TNNI3K, CCDC85B, NDUFB9, HERC5, CREB3L1, XCL1, TSC22D3, CCNB2, APP, PAX2, INS, MYC, IL21, PINK1, GRAP2, CCR2, KCNH1, SOX9, CDK5R1, TYRO3, SMC1B, NCF1, ALDH1B1, UGT1A7, SLC32A1, RECQL, UBE2I, EXOC8, SKA3, TYK2, PAX5, YWHAH, CANT1, SREBF1, RIOK1, HSF1, NOX3, LRPPRC, CDK9, IFNA2, VDR, PNPT1, CDC25A, PDPK1, ZFPM1, NR1H4, PRKAR1A, MCM10, CFTR, MC2R, MC5R, RGS14, RANBP9, OR56A1, SLC2A2, SGK2, CCL1, FANCB, CCR4, GRM8, FRK, BRD2, CALCOCO2, GATA4, TTF2, PTPRN2, SDCBP2, COL1A2, CHST13, COL6A1, CDKN2A, FGA, ZBTB33, SRPK1, MGST2, MBNL3, LTA, SYCP2, LIPF, PRKCI, ITPR3, ZNF41, TPH1, COL5A1, PLCB1, CKAP2L, HES7, NCAPH, PYY, PDCD11, CCR10, E2F2, NMS, TACC3, BRF1, PSMC2, BUB3, GHSR, MCM5, UGT2A1, PNOC, SULT1E1, CDK2, OASL, ETV4, SLC18A3, POM121, JUP, ASF1B, PTK2B, COL4A4, ZNF263, COMP, BTK, SPP1, OR56B1, CDH10, SYT1, ANKS4B, TFPT, MCM2, CDC42, OLIG1, MAGEB6, SUMO1, SMC1A, ATOH1, CCL5, SDS, CPNE6, GSTA3, ARHGAP11A, TRAT1, SYT4, IDO1, RPS6KA6, MAGEA9, GRK1, CD80, FCGR3A, PRSS1, XCR1, NMRAL1, ITPKA, MAPK7, SSX2IP, BUB1, TAT, IL6, PKNOX1, NANOS1, C8B, OR4C5, CENPH, HDLBP, PIK3R5, PPARA, CNGA2, PFKL, GNGT1, CBX2, EFNB3, GATA1, MAPK8, GOT1, ZNF165, APOA1, UGT1A4, CCL20, KPNB1, RAE1, CDC23, CXCL13, KAT2A, AURKC, GP5, NEK3, EGFR, CREB1, STAT5A, IL12B, CENPQ, CARM1, DPYSL4, PDCD1, ORC1, MAGEA6, LIPG, PSMD11, AGT, VAMP2, MCRS1, GRIK2, PRKACA, SLC17A2, GNRHR, CCNA1, GHRH, CTTN, CDC25B, NPFFR2, CXCL9, FGG, COL12A1, TTR, GALR3, FBL, HOPX, CENPE, ADCY2, SYNGR4, TCL1B, ST6GALNAC2, EDNRB, FPR1, KIR3DL3, KIR3DL1, UGDH, GRIN2D, F13B, AKAP9, HDAC9, SFRP2, UNC93A, STAT3, PRMT3, LNX1, GNG12, GINS1, FGB, RIBC2, INSM1, POU2F1, HOXB7, CKAP2, PRR15L, PAK1, COL2A1, OR4C11, CYP3A5, PRKACB, CCNF, GSK3A, CHEK1, CBX5, DCD, GPR18, TRIM15, RPA3, DNMT3B, ZWILCH, NANOG, CTNND2, E2F5, CDH1, MX1, CYP2C8, AANAT, DSCC1, CSNK1D, XRCC6, COL5A3, KIF23, COL8A2, COL4A1, DNAJB2, UGT1A6, RIPK3, TAC3, CXCR5, HPD, HTR1D, SRF, CTBP2, FOXA1, FAM76B, DMC1, PIK3R3, ISL1, LZTS2, NCAPG, ALOX15B, SSX2, UNC119, NKX3-1, GNG13, GUSB, SALL4, QPRT, NMI, RPS6KA4, GNMT, NFKB2, EP300, LCN1, CD40LG, CCKBR, GIT1, UGT1A9, KIF1A, HSFY1, CYP2D6, HOXB13, TRPA1, MAPK10, MRPL4, ORC6, IGF2BP1, HNF1A, NMU, PRMT8, HLA-DRB1, HOXB9, COL14A1, FEN1, IBSP, MND1, KRTAP4-12, CHRNB4, CMTM2, POMC, RAF1, AGR2, NSUN2, STUB1, PLXNA3, CLDN14, HTR1A, PRC1, ICAM1, TLE1, HAPLN1, RND1, CCL3, BMPR2, SLC11A2, GOLGA5, PMS2, GPC2, MMP9, GPS2, COL27A1, RIMS2, RAD54B, SLBP, OPRL1, GRB7, CCR6, CLK1, ST3GAL4, TRIP13, AOC1, CIAO1, NDST1, BTC, SSX3, CCR3, CAMK1D, TIMP1, CASP7, P4HB, CD5, CLDN6, E2F4, ADCK2, CHGA, IL4I1, GINS4, TICRR, MMP3, ELSPBP1, KCNH2, KIF18A, ESPL1, SRD5A1, COPA, FANCD2, PTPN1, PSMD14, CXCR2, MCM6, CSDC2, COMT, CAPN1, PHLDA2, MRPL10, CHAF1B, CEP55, KIFC1, TESK2, CAMKK2, MTNR1B, JUND, KDM5B, RAD51AP1, KCNG3, EIF4H, SLC25A25, NDST4, HES6, AR, CXCR3, NUP160, GRB14, GRM4, CLDN1, BLM, FGFR2, ZAP70, TOP2B, JUN, CPB2, PLCG1, MAD2L1, MSH2, NEIL3, SHC3, KIR2DL4, ITGAM, IFNL1, CDC7, DAZL, COL1A1, CDC37, CASP10, IGFBP3, ZBTB12, CBX8, YWHAZ, RUVBL1, HDAC1, GPR19, IFIT3, IRF9, JAKMIP1, MDK, MAGEB3, ATAD2, TNR, ALOX15, AKAP5, LFNG, BMPR1A, AQP1, RB1, VCAN, DGKE, PSMA3, CETN2, CHRM4, TP53, CKAP5, PGK1, TRIM27, ETV7, F2RL3, SPC24, CENPK, SYNCRIP, APLP1, RPS6KA5, NR2C2, UBE2C, RAD21, ITGAL, WNK1, CTNNB1, CSNK1E, STK10, CDK4, EEF1A2, VAV1, HSD17B12, MUC19, SLC26A9, NUAK1, CENPU, DRD3, HNF4A, RAB3B, CD27, MORF4L2, KIF20B, LHX3, IL9R, TSSK1B, EDNRA, SUMO2, MAPK1, LAS1L, ACOX1, SLC25A6, TBX21, GDF9, MEP1A, RANGAP1, NUCLEOLIN, AQP5, CDSN, AKT3, PAK6, CXCL6, GGT1, GTF2H1, DAPK1, TIMELESS, CDK5, KRT39, PRKCG, KNG1, IL21R, CARHSP1, GZMB, CCNA2, USP18, MCHR1, TNFRSF9, ELF1, GALNT14, CNOT6, CCR1, SHCBP1, OR1J4, RPA4, SELL, DDR1, DVL3, LINGO1, RHOXF2, ACHE, BLVRA, GCG, S100A11, CYP3A4, GLB1, BMP2K, EPHX1, MCM4, GSS, SSX4, KIF4A, SPI1, CEP72, MAPK9, IGF1R, KRTAP3-1, PSMA5, PRMT7, BRCA2, MCHR2, EEF1G, PTH, TRAF4, RRM2, LPAR3, PIM2, CTSE, BRCA1, SKA1, CCK, PPP1R1B, HSD3B2, GRB2, LYZ, AKAP14, FOXP4, STAT6, RAB3IP, MAPK14, REN, CDK5R2, ALDH9A1, GLRX3, PSMD5, PLEKHB1, SLC6A5, KIF14, OR2B6, LMNB1, RNF2, VAMP3, TRH, CTSK, KRT20, CHAT, NXPH1, PRR11, AFMID, HTR2C, TGFB3, MOS, CP, LUM, CDCA7, PRMT6, GFRA1, MAP2K2, HSP90AA1, SP2, DSE, MCM8, ARHGEF11, RELT, CBX1, FOXA2, BMP4, DLG4, GUK1, CYP2C19, SAT1, NUSAP1, IDH2, POU2AF1, ATP1B2, SEMG1, DPP3, CSNK1G1, RPS6KA1, CASP3, SHH, RSAD2, PAPSS2, MCF2, PSMC3, CDK1, CCL7, NRXN1, GP9, HMGA1, MAP3K3, THPO, TCF4, CTNNA2, PTHLH, CNTN2, CYP2B6, ALG8, KRT15, MYLK2, RPH3A, HTR1E, DDX4, NKX3-2, EIF4EBP1, GAB2, ENTPD3, G6PD, TPM3, SDC1, OSM, EGF, HTR5A, PPP2R1A, GCM1, CAMK2N2, AURKB, BCLAF1, DDOST, TK1, NRBP2, POP7, CDCA8, SYK, PLAU, CD8A, MMP13, RPLP0, FIBCD1, GRK6, MAP3K13, SLC34A1, E2F1, KISS1R, UTS2, RPS27A, YWHAB, GNGT2, HJURP, NR0B1, TLX3, TGFB2, EOMES, PNLIP, TUBB3, CD3D, MAGEB18, NHERF1, HMGB1, PNMT, CDC20, RTN4R, CDH2, SP8, CD79A, MAP2K6, COMMD3, SELPLG, ITGAV, NTSR1, DDX53, EIF4A3, KCNMA1, SSTR5, BMP7, F2, TMEM201, GNB1, RPL19, CALML5, PSMA6, PSMC5, STAT1, GCH1, SPARC, ENPP3, IFNG, YES1, TGM3, SHMT2, RNASEH2A, QRFP, STX1A, POU1F1, LTBP1, OR52D1, ACVR2B, DPPA4, KCNA6, PSTPIP1, OR6A2, PPM1B, HLA-G, PRKCA, MSH5, TMSB4X, RHOH, NME2, PCGF2, SRXN1, CD2, SMC2, PRKCZ, MOAP1, PMCH, PDLIM5, PCK2, FOXP3, INSR, MAP4K2, INS-IGF2, TBX10, ACVR1, CKS2, GMNN, KCNJ6, NOC2L, MAFK, NEK2, CDC45, SERPINA5, TNK2, KRT2, RXFP3, OTX2, CCL25, GRK5, SPDEF, PRKDC, ADCY8, FN1, ERBB2, CAMKK1, HDAC2, OR11G2, PTTG1, NDE1, CCDC116, SLC1A6, POU3F2, ZNF250, PLK2, FTH1, PRAME, PIK3CA, HDAC5, CXCL8, INA, RGS10, ZBTB16, IFI27, ENOX1, SETDB1, PIAS2, WNT3A, CDK3, LCT, S100A7, AURKA, UBC, ECT2, FUT2, PLA2G3, PCSK2, PKN1, PLCB3, TBX20, SERPINE1, ELK1, RFC4, RUNX2, ITGA6, HSPE1, TFAP2B, OR10AD1, SUZ12, IL2RA, OLIG3, NID1, SNRNP40, CXCL17, MAGEA3, EDN2, CSH2, AKT1, UHMK1, CCL17, FOXJ1, NUP210, OAS2, RGS4, PITX1, PRDM1, KRTAP3-2, OR2B2, HOXD12, SPDL1, UBASH3B, NUP107, GABRA5, PDX1, CCNE1, RARA, BORA, NIFK, NEK8, ITGB6, GATA5, BRIP1, TEX11, UGT2B17, DYRK1B, ADCY5, CHEK2, PACSIN1, CCL15, ITK, AHSG, PLAUR, EIF4E2, RXFP4, ARRB2, RAC1, PRDX1, NME1-NME2, NR5A1, XRCC1, RAB17, CRYBA2, BDNF, IL12A, NKX2-2, FGF18, TFRC, SNRPB, MAP3K11, FXR2, LTF, POLB, PIK3R2, DOK3, SPIB, CBX3, CSNK2A1, HELLS, NKX2-5, CXCR6, ATN1, FUT3, HABP2, KCNH6, THUMPD1, NEUROD4, CSHL1, VCX3A, OR8A1, NDC80, PTAFR, EXO1, TGFBR2, SMARCE1, SKP1, PABPC1L2A, TRIM69, BPGM, YWHAG, IL3, HEMK1, SERPINC1, FATE1, STK16, NAP1L1, SIN3A, MDFI, TYR, ARAF, COL20A1, POLR3D, SEMG2, HSD3B1, ERBB3, FGR, ZBTB25, IRF7, ILK, RPS6KA2, GSK3B, CCDC97, MYT1, ERCC6L, CENPL, RACGAP1, TPH2, NFYA, MESP2, GPX7, UBB, OPRD1, NPBWR2, GSTA2, CITED2, MAPK3, EPHB3, EFNA3, NFE2, GABRG2, GNAS, GPX1, LRRC26, HRH3, FGF23, SOCS1, ACTL6B, SF3B4, HSPA4, AGK, MYD88, PDGFRL, TRAF2, PRKCB, S100A8, MT-CO1, TACR3, XRCC5, F11, IL9, S100A12, UBA52, OLIG2, TBR1, PBK, HLA-A, DEPDC1, CRIP2, LEF1, PRKAG1, MCM3, GSTA5, SMAD9, PICK1, ACTB, CEBPB, LIN9, FFAR1, FABP6, GATA3, XCL2, ISG15, GATA2, HLCS, EIF4G2, ANLN, REST, CREBBP, NRBP1, NUDT3, ABCC3, CASP14, RLN3, PSMB5, FANCA, HOXB6, TOB1, PDHA2, RBL1, ARHGEF25, TCF12, SMAD3, BCKDK, KYNU, HOXC11, CD48, MIF, ROR2, FOXA3, NME3, PRKCH, HNF1B, CPLX2, ADHFE1, L1CAM, ROBO1, ONECUT1, KCNQ2, HSD17B6, CCL22, NR2E1, GJA3, ANK3, PRR13
